Paper: PMC8722201 (part 1 of 4)
Gene lists read by software from the paper's tables and supplementary files (Rummagene). Names were converted to human gene symbols, whatever the organism studied; row order is not kept.

Column: 12920_2021_1143_MOESM11_ESM.xlsx-CDC-Supplementary_Table_7_Details_of_pathway-level_alterations_across_CDC_BLCA_KIRC_and_KIRP_cohorts_considering_the_copy_number_variants_CNV; 12920_2021_1143_MOESM11_ESM.xlsx-BLCA-Supplementary_Table_7_Details_of_pathway-level_alterations_across_CDC_BLCA_KIRC_and_KIRP_cohorts_considering_the_copy_number_variants_CNV; 12920_2021_1143_MOESM11_ESM.xlsx-KIRC-Supplementary_Table_7_Details_of_pathway-level_alterations_across_CDC_BLCA_KIRC_and_KIRP_cohorts_considering_the_copy_number_variants_CNV; 12920_2021_1143_MOESM11_ESM.xlsx-KIRP-Supplementary_Table_7_Details_of_pathway-level_alterations_across_CDC_BLCA_KIRC_and_KIRP_cohorts_considering_the_copy_number_variants_CNV; 12920_2021_1143_MOESM10_ESM.xlsx-CDC-Supplementary_Table_6_Details_of_pathway-level_alterations_across_the_CDC_BLCA_KIRC_and_KIRP_cohorts_considering_the_single_nucleotide_variants_SNV; and 3 more
Caption: burden was different among the four cohorts (Fig. 4A, B; Additional file 10 and **11**)  Additional file 11: Table S7. Details of pathway-level alterations across CDC, BLCA, KIRC and KIRP cohorts considering the copy number variants (CNV)
Genes (187): ABL1, ACVR2A, AKT1, AKT2, AKT3, ALK, AMER1, APC, ARAF, ARNT, ARRDC1, ATM, AXIN1, AXIN2, BRAF, BRCA1, BRCA2, CBL, CCND1, CCND2, CCND3, CCNE1, CDC42, CDH12, CDK2, CDK4, CDK6, CDKN1A, CDKN1B, CDKN2A, CDKN2B, CDKN2C, CERKL, CHEK2, CNTN6, CRB1, CRB2, CREBBP, CSNK1D, CTNNB1, CUL1, CUL3, DCHS1, DCHS2, DKK1, DKK2, DKK3, DKK4, DNER, E2F1, E2F3, EGFR, EP300, ERBB2, ERBB3, ERBB4, ERCC3, ETS1, FANCA, FAT1, FAT2, FAT3, FAT4, FBXW7, FGFR1, FGFR2, FGFR3, FGFR4, FLT3, GRB2, GSK3B, HDAC2, HGF, HIF1A, HRAS, IGF1R, JAG2, JAK2, JUN, KAT2B, KDM5A, KEAP1, KIT, KRAS, LATS2, LRP5, LRP6, MAML3, MAP2K1, MAP2K2, MAX, MDM2, MET, MGA, MLH3, MLX, MLXIP, MLXIPL, MNT, MOB1A, MOB1B, MRE11, MTOR, MXD1, MXD3, MXD4, MXI1, MYC, MYCL, MYCN, NBN, NCOR1, NCOR2, NF1, NF2, NFE2L2, NOTCH1, NOTCH2, NOTCH3, NOTCH4, NRAS, NTRK1, NTRK2, NTRK3, PAK2, PALB2, PDGFRA, PDGFRB, PIK3CA, PIK3CB, PIK3R1, PIK3R2, PIK3R3, PPP2R1A, PSEN2, PTEN, PTPN11, PTPN14, RAC1, RAD50, RAD51, RAF1, RASA1, RB1, RET, RHEB, RICTOR, RIT1, RNF43, ROS1, RPTOR, SAV1, SFRP1, SFRP2, SFRP4, SFRP5, SMAD2, SMAD4, SOS1, SPEN, STK11, STK3, STK4, TAOK1, TAOK2, TAOK3, TCF7, TCF7L1, TCF7L2, TEAD2, TGFB1, TGFBR1, TGFBR2, TLE1, TLE2, TLE3, TLE4, TP53, TSC1, TSC2, VEGFA, VHL, WIF1, WWC1, YAP1, ZHX2, ZNRF3

Column: 12920_2021_1143_MOESM3_ESM.xlsx-Supplementary_Table_3-Unnamed_7
Caption: The average sequencing depth was 5**3**  Additional file 3: Table S3. The summary of the filtered somatic short variant discovery
Genes (440): AARS2, ABCA13, ABCA7, ABCB11, ABHD6, ACAN, ACTN2, ACTR5, ACTRT1, ADAMTS4, ADAMTSL3, AGBL3, AGO3, AGPS, AKAP6, ALDH1L1, ALOXE3, ALX3, AMPD1, ANKIB1, ANKS6, AP1B1, AP3S1, APBB1IP, ARB2A, ARHGAP10, ARHGDIA, ARID1A, ARK2C, ARSH, ASAP1, ASCL5, ASIP, ASPA, ASPM, ATM, ATN1, AVIL, BAG4, BCAS1, BCL11A, BEND2, BGN, BICC1, BIRC6, BLTP2, BLTP3B, BTK, BUD13, C2CD3, C3, C7orf25, CACNA1E, CACNA2D1, CACNB4, CADPS2, CALD1, CAMSAP3, CAPZB, CARNMT1, CCR9, CD163L1, CDC27, CDH11, CDH20, CDH6, CDH7, CDK5R1, CDKN2A, CDON, CELSR3, CENPI, CEP295, CEP76, CFAP61, CIMAP1B, CLCN1, CLDN16, CLPTM1, CLUL1, CMAS, CNTRL, COL22A1, COL4A4, COL6A1, CP, CPB2, CPS1, CRB2, CRCP, CRTAC1, CSMD2, CTNND2, CTSS, CUX2, CYLC1, CYP19A1, DAB2IP, DCC, DCHS2, DCP1B, DIDO1, DLGAP5, DNAH10, DNAH9, DOC2B, DOCK10, DOCK11, DOCK8, DPYSL4, DSCAML1, DSG4, DST, DUOX2, DYNC2H1, EBPL, ECPAS, EFCAB6, EFHC2, EIF3E, EIF3L, EML3, EMSY, ERCC3, ERCC6L2, EVI5, EYA1, EZR, F8, FAM13C, FAM47A, FANCM, FASTKD2, FBH1, FBN1, FBN3, FBRS, FBRSL1, FBXO48, FBXW7, FCN3, FERMT1, FEZF2, FLG2, FLNB, FLT3, FRMD4B, FSIP2, FTH1, FXR1, FZD3, GABRA6, GAK, GALNT17, GARIN2, GARIN5B, GBP2, GBP4, GCNA, GCSH, GDF10, GFOD1, GHR, GK, GLYR1, GNAL, GNAQ, GPI, GRAMD1B, GUCY1A1, GYG2, H2AC16, HAS2, HBP1, HDAC5, HELZ2, HEXA, HIPK2, HNRNPH3, HSPA13, HUNK, HUWE1, ID1, IFT38, IL12RB2, IL15RA, IL2RG, IL31RA, IL37, INO80, INTS10, INTS6L, IQSEC3, IRF2BPL, ISCA2, ITFG1, ITGA2B, ITPRID1, ITSN2, JAK1, JAK3, JMY, KATNA1, KCNG2, KCNH7, KCNIP4, KCNK18, KCNK3, KDM5C, KL, KLHL33, KMT2C, KMT5B, KNL1, KPNB1, L2HGDH, LINGO4, LRP8, LRRC34, LRRC71, LRTM3, LYST, MAGEB1, MAGED1, MAN1A2, MAP3K10, MAP6, MAP7D2, MARCHF7, MAT2B, MDN1, MED23, MEI4, MEIS3, MGA, MGAM, MICA, MINPP1, MITF, MS4A4A, MSL3, MTDH, MTFR1, MTMR1, MTNR1A, MTUS1, MYBPC1, MYH1, MYH2, MYO18A, NAA20, NCAM2, NCKAP1L, NCOA3, NDUFAF5, NDUFV2, NECTIN4, NEDD9, NELFB, NF2, NKX2-8, NOP14, NOVA1, NPAT, NPHP3, NPRL3, NQO1, NRCAM, NXT1, OAS3, OBSCN, OVGP1, OVOL2, OXER1, PABIR2, PATL1, PAX4, PCDH1, PDE11A, PDE4A, PDE6D, PDHA1, PDXDC1, PDZD2, PI4KB, PJA2, PKD1L2, PKHD1L1, PKMYT1, PLCD1, PLXNA1, PNLIPRP1, POLDIP2, POLH, POLR2H, PPIP5K1, PRKDC, PRPF40B, PRPF6, PRX, PTN, PTPRA, PUDP, PXDC1, RAB44, RALGAPA2, RAP1GAP, RAPGEF2, RB1CC1, RBM14, RBM17, RELN, RERE, RGS22, RGS4, RHEB, RIMS1, RIN1, RIOK2, RIPK3, RNF10, RNF213, RNF7, ROBO4, RPAP2, RPS6KA3, RPS6KA5, RSF1, RTEL1, SBNO1, SCAF11, SCLT1, SCNN1G, SEL1L3, SEPTIN14, SERPINA3, SETD2, SETX, SH3TC1, SHANK1, SHPK, SIM2, SKAP1, SKOR1, SLC17A3, SLC22A25, SLC2A1, SLC35F3, SLC38A12, SLC47A1, SLC4A3, SLC4A8, SLFN5, SMG8, SMTNL1, SMYD3, SNX12, SNX13, SOD2, SPAG4, SPATA2L, SPC25, SPHKAP, SPMAP2L, SPTBN5, SRCAP, SVIL, SYF2, SYT6, SYTL3, SYTL5, SZT2, TAB1, TAFA4, TBC1D8, TBXAS1, TCEAL1, TCERG1L, TEKT5, TENM2, TENM3, TET2, TEX47, THADA, THAP12, TIGIT, TLN1, TMCO4, TMEM109, TMEM119, TMEM132C, TMEM132E, TMEM182, TMEM238, TMPRSS11F, TMTC3, TNFRSF10B, TOMM7, TP53, TP53I3, TPD52, TPD52L2, TRAPPC11, TRIM52, TSPOAP1, TUT1, UBXN2B, UNC45A, USH2A, USP11, USP28, VAV3, VEZF1, VNN2, VPS13B, VWDE, WDR19, WDR20, XBP1, XDH, XIRP2, XKR4, ZC3H13, ZC3H7A, ZCCHC10, ZEB2, ZMYM4, ZNF132, ZNF281, ZNF334, ZNF347, ZNF43, ZNF469, ZNF577, ZNF598, ZNF608, ZNF800, ZNF862, ZNF883, ZSCAN18

Column: 12920_2021_1143_MOESM7_ESM.xlsx-CDC-Unnamed_2
Caption: only CDKN2A and CDKN2A-AS1 were found using the deleted genes (Fig. 2B; Additional file **7**)  Additional file 7: Table S4. GISTIC2.0 results of deleted genes in CDC, BLCA, KIRC and KIRP cohorts
Genes (12): CDKN2A, CDKN2B, DMRTA1, ELAVL2, IFNA1, IFNA13, IFNA2, IFNA6, IFNA8, IFNE, KLHL9, MTAP

Column: 12920_2021_1143_MOESM7_ESM.xlsx-CDC-Unnamed_5
Caption: only CDKN2A and CDKN2A-AS1 were found using the deleted genes (Fig. 2B; Additional file **7**)  Additional file 7: Table S4. GISTIC2.0 results of deleted genes in CDC, BLCA, KIRC and KIRP cohorts
Genes (45): AMIGO3, AMT, APEH, ARIH2, BSN, C3orf62, CAMKV, CCDC71, CDHR4, CELSR3, CIMIP7, COL7A1, DAG1, DALRD3, GMPPB, GPX1, IHO1, IMPDH2, INKA1, IP6K1, IP6K2, KLHDC8B, LAMB2, MON1A, MST1, MST1R, NCKIPSD, NDUFAF3, NICN1, P4HTM, PRKAR2A, QRICH1, RHOA, RNF123, SLC25A20, SLC26A6, TCTA, TMEM89, TRAIP, UBA7, UCN2, UQCRC1, USP19, USP4, WDR6

Column: 12920_2021_1143_MOESM7_ESM.xlsx-CDC-Unnamed_6
Caption: only CDKN2A and CDKN2A-AS1 were found using the deleted genes (Fig. 2B; Additional file **7**)  Additional file 7: Table S4. GISTIC2.0 results of deleted genes in CDC, BLCA, KIRC and KIRP cohorts
Genes (589): ABCD4, ABHD12B, ABHD4, ACIN1, ACOT1, ACOT2, ACOT4, ACOT6, ACTN1, ACTR10, ACYP1, ADAM20, ADAM21, ADCK1, ADCY4, ADSS1, AHNAK2, AHSA1, AJUBA, AK7, AKAP5, AKAP6, AKT1, ALDH6A1, ALKBH1, AMN, ANG, ANGEL1, ANKRD9, AP1G2, AP4S1, AP5M1, APEX1, AREL1, ARF6, ARG2, ARHGAP5, ARHGEF40, ARID4A, ARMH4, ASB2, ASPG, ATG14, ATG2B, ATL1, ATP5MJ, ATP6V1D, ATXN3, BAG5, BATF, BAZ1A, BBOF1, BCL11B, BCL2L2, BCL2L2-PABPN1, BDKRB1, BDKRB2, BEGAIN, BMP4, BRF1, BRMS1L, BTBD6, BTBD7, C14orf119, C14orf132, C14orf180, C14orf39, C14orf93, CALM1, CARMIL3, CATSPERB, CBLN3, CCDC175, CCDC177, CCDC196, CCDC197, CCDC198, CCDC85C, CCDC88C, CCNB1IP1, CCNK, CDC42BPB, CDC50B, CDCA4, CDH24, CDKL1, CDKN3, CEBPE, CEP128, CEP170B, CFL2, CGRRF1, CHD8, CHGA, CHMP4A, CHURC1, CHURC1-FNTB, CIDEB, CINP, CIPC, CKB, CLBA1, CLEC14A, CLMN, CMA1, CMTM5, CNIH1, COA8, COCH, COQ6, COX16, COX8C, CPNE6, CPSF2, CRIP1, CRIP2, CTSG, CYP46A1, DAAM1, DACT1, DAD1, DCAF11, DCAF4, DCAF5, DDHD1, DDX24, DEGS2, DGLUCY, DHRS1, DHRS2, DHRS4, DHRS4L2, DHRS7, DICER1, DIO2, DIO3, DLGAP5, DLK1, DLST, DMAC2L, DNAAF2, DNAL1, DORIP1, DPF3, DTD2, DYNC1H1, EAPP, EDDM3A, EDDM3B, EFCAB11, EFS, EGLN3, EIF2B2, EIF2S1, EIF5, EMC9, EML1, EML5, ENTPD5, ERG28, ERH, ERO1A, ESR2, ESRRB, EVL, EXD2, EXOC3L4, EXOC5, FAM161B, FAM177A1, FAM181A, FANCM, FBLN5, FBXO33, FBXO34, FCF1, FERMT2, FITM1, FKBP3, FLRT2, FLVCR2, FNTB, FOS, FOXA1, FOXG1, FOXN3, FRMD6, FSCB, FUT8, G2E3, GALC, GALNT16, GARIN2, GCH1, GEMIN2, GLRX5, GMFB, GMPR2, GNG2, GNPNAT1, GOLGA5, GON7, GPATCH2L, GPHB5, GPHN, GPR132, GPR135, GPR137C, GPR33, GPR65, GPR68, GPX2, GSC, GSKIP, GSTZ1, GTF2A1, GZMB, GZMH, HAUS4, HEATR4, HEATR5A, HECTD1, HHIPL1, HIF1A, HNRNPC, HOMEZ, HSP90AA1, HSPA2, IFI27, IFI27L1, IFI27L2, IFT43, IL25, INF2, INSM2, IPO4, IRF2BPL, IRF9, ISCA2, ISM2, ITPK1, JAG2, JDP2, JKAMP, JPH4, KCNH5, KCNK10, KCNK13, KHNYN, KIAA0586, KIF26A, KLC1, KLHDC1, KLHDC2, KLHL28, KLHL33, KTN1, L2HGDH, L3HYPDH, LGALS3, LGMN, LIN52, LRFN5, LRP10, LRR1, LRRC74A, LRRC9, LTB4R, LTB4R2, LTBP2, LYSET, MAP3K9, MAP4K5, MAPK1IP1L, MARK3, MAX, MBIP, MDGA2, MDP1, MED6, METTL17, METTL3, MGAT2, MIA2, MIDEAS, MIPOL1, MIS18BP1, MLH3, MMP14, MNAT1, MOAP1, MOK, MRPL52, MTA1, MTHFD1, MYH6, MYH7, NAA30, NDRG2, NDUFB1, NEDD8, NEDD8-MDP1, NEK9, NEMF, NFATC4, NFKBIA, NGB, NGDN, NID2, NIN, NKX2-1, NKX2-8, NOP9, NOVA1, NOXRED1, NPAS3, NPC2, NRDE2, NRL, NRXN3, NUBPL, NUDT14, NUMB, NYNRIN, OR10G2, OR10G3, OR11G2, OR11H12, OR11H2, OR11H4, OR11H6, OR4E1, OR4E2, OR4K1, OR4K13, OR4K14, OR4K15, OR4K17, OR4K2, OR4K5, OR4L1, OR4M1, OR4N2, OR4N5, OR4Q3, OR5AU1, OR6S1, OSGEP, OTUB2, OTX2, OXA1L, PABPN1, PACS2, PALS1, PAPLN, PAPOLA, PARP2, PAX9, PCK2, PCNX1, PCNX4, PELI2, PGF, PIGH, PIP4P1, PLD4, PLEK2, PLEKHD1, PLEKHG3, PLEKHH1, PNMA1, PNN, PNP, POLE2, POMT2, POTEG, POTEM, PPM1A, PPP1R13B, PPP1R36, PPP1R3E, PPP2R3C, PPP2R5C, PPP2R5E, PPP4R3A, PPP4R4, PRIMA1, PRKCH, PRKD1, PRMT5, PRORP, PROX2, PRPF39, PSEN1, PSMA3, PSMA6, PSMB11, PSMB5, PSMC1, PSMC6, PSME1, PSME2, PTGDR, PTGER2, PTGR2, PTPN21, PYGL, RAB15, RAB2B, RABGGTA, RAD51B, RALGAPA1, RBM23, RBM25, RCOR1, RD3L, RDH11, RDH12, REC8, REM2, RGS6, RHOJ, RIN3, RIOX1, RIPK3, RNASE1, RNASE10, RNASE11, RNASE12, RNASE13, RNASE2, RNASE3, RNASE4, RNASE6, RNASE7, RNASE8, RNASE9, RNF212B, RNF31, RPGRIP1, RPL10L, RPL36AL, RPS29, RPS6KA5, RPS6KL1, RTL1, RTN1, RTRAF, SALL2, SAMD15, SAMD4A, SAV1, SCFD1, SDR39U1, SEC23A, SEL1L, SERPINA1, SERPINA10, SERPINA11, SERPINA12, SERPINA2, SERPINA3, SERPINA4, SERPINA5, SERPINA6, SERPINA9, SETD3, SGPP1, SIPA1L1, SIVA1, SIX1, SIX4, SIX6, SLC10A1, SLC22A17, SLC24A4, SLC25A21, SLC25A29, SLC25A47, SLC35F4, SLC38A6, SLC39A2, SLC39A9, SLC7A7, SLC7A8, SLC8A3, SLIRP, SMOC1, SNAPC1, SNW1, SNX6, SOCS4, SOS2, SPATA7, SPTB, SPTLC2, SPTSSA, SRP54, SRSF5, SSTR1, STON2, STRN3, STXBP6, STYX, SUPT16H, SUSD6, SYNDIG1L, SYNE2, SYNE3, SYNJ2BP, SYNJ2BP-COX16, SYT16, TBPL2, TC2N, TCL1A, TCL1B, TDP1, TDRD9, TECPR2, TEDC1, TEP1, TEX22, TGFB3, TGM1, THTPA, TIMM9, TINF2, TM9SF1, TMED10, TMED8, TMEM121, TMEM179, TMEM229B, TMEM253, TMEM260, TMEM63C, TMX1, TNFAIP2, TOGARAM1, TOMM20L, TOX4, TPPP2, TRAF3, TRAPPC6B, TRIM9, TRIP11, TRMT5, TRMT61A, TSHR, TSSK4, TTC5, TTC6, TTC7B, TTC8, TTC9, TTLL5, TUNAR, TXNDC16, UBR7, UNC79, VASH1, VCPKMT, VIPAS39, VRK1, VRTN, VSX2, VTI1B, WARS1, WDHD1, WDR20, WDR25, WDR89, XRCC3, YLPM1, YY1, ZBTB1, ZBTB25, ZBTB42, ZC2HC1C, ZC3H14, ZDHHC22, ZFHX2, ZFP36L1, ZFYVE1, ZFYVE21, ZFYVE26, ZNF219, ZNF410, ZNF839

Column: 12920_2021_1143_MOESM7_ESM.xlsx-BLCA-Unnamed_7
Caption: only CDKN2A and CDKN2A-AS1 were found using the deleted genes (Fig. 2B; Additional file **7**)  Additional file 7: Table S4. GISTIC2.0 results of deleted genes in CDC, BLCA, KIRC and KIRP cohorts
Genes (29): ALPG, ALPI, ALPP, ATG16L1, CHRND, CHRNG, DGKD, ECEL1, EFHD1, EIF4E2, GIGYF2, INPP5D, KCNJ13, NEU2, NGEF, PRSS56, SAG, SNORC, TIGD1, UGT1A1, UGT1A10, UGT1A3, UGT1A4, UGT1A5, UGT1A6, UGT1A7, UGT1A8, UGT1A9, USP40

Column: 12920_2021_1143_MOESM7_ESM.xlsx-BLCA-Unnamed_11
Caption: only CDKN2A and CDKN2A-AS1 were found using the deleted genes (Fig. 2B; Additional file **7**)  Additional file 7: Table S4. GISTIC2.0 results of deleted genes in CDC, BLCA, KIRC and KIRP cohorts
Genes (6): ADAM29, ASB5, GPM6A, SPATA4, SPCS3, WDR17

Column: 12920_2021_1143_MOESM7_ESM.xlsx-BLCA-Unnamed_16
Caption: only CDKN2A and CDKN2A-AS1 were found using the deleted genes (Fig. 2B; Additional file **7**)  Additional file 7: Table S4. GISTIC2.0 results of deleted genes in CDC, BLCA, KIRC and KIRP cohorts
Genes (10): CDHR5, DEAF1, DRD4, EPS8L2, IRF7, LMNTD2, PHRF1, RASSF7, SCT, TMEM80

Column: 12920_2021_1143_MOESM7_ESM.xlsx-BLCA-Unnamed_19
Caption: only CDKN2A and CDKN2A-AS1 were found using the deleted genes (Fig. 2B; Additional file **7**)  Additional file 7: Table S4. GISTIC2.0 results of deleted genes in CDC, BLCA, KIRC and KIRP cohorts
Genes (18): ADNP2, ATP9B, CTDP1, GALR1, HSBP1L1, KCNG2, MBP, NFATC1, PARD6G, PTGR3, RBFA, SALL3, SLC66A2, SMIM21, TSHZ1, TXNL4A, ZNF236, ZNF516

Column: 12920_2021_1143_MOESM7_ESM.xlsx-BLCA-Unnamed_24
Caption: only CDKN2A and CDKN2A-AS1 were found using the deleted genes (Fig. 2B; Additional file **7**)  Additional file 7: Table S4. GISTIC2.0 results of deleted genes in CDC, BLCA, KIRC and KIRP cohorts
Genes (27): ARL6IP5, CNTN3, EBLN2, EIF4E3, EOGT, FOXP1, FRG2C, FRMD4B, GBE1, GPR27, GXYLT2, KBTBD8, LMOD3, MITF, PDZRN3, PPP4R2, PROK2, ROBO1, ROBO2, RYBP, SHQ1, SUCLG2, TAFA1, TAFA4, TMF1, UBA3, ZNF717

Column: 12920_2021_1143_MOESM7_ESM.xlsx-BLCA-Unnamed_26
Caption: only CDKN2A and CDKN2A-AS1 were found using the deleted genes (Fig. 2B; Additional file **7**)  Additional file 7: Table S4. GISTIC2.0 results of deleted genes in CDC, BLCA, KIRC and KIRP cohorts
Genes (129): ADAM28, ADAM7, ADAMDEC1, ADRA1A, ASAH1, ATP6V1B2, BIN3, BMP1, BNIP3L, C8orf48, C8orf58, CCAR2, CCDC25, CDCA2, CHMP7, CHRNA2, CLU, CNOT7, CSGALNACT1, CTSB, DCTN6, DEFB130A, DEFB134, DEFB135, DEFB136, DLC1, DMTN, DOCK5, DOK2, DPYSL2, DUSP4, EBF2, EGR3, ELP3, ENTPD4, EPHX2, ESCO2, EXTL3, FAM86B1, FAM86B2, FBXO16, FDFT1, FGF17, FGF20, FGL1, FHIP2B, FZD3, GFRA2, GNRH1, GSR, GTF2E2, HMBOX1, HR, INTS10, INTS9, KCTD9, KIF13B, LEPROTL1, LGI3, LONRF1, LOXL2, LPL, LZTS1, MBOAT4, MICU3, MSR1, MTMR7, MTUS1, NAT1, NAT2, NEFL, NEFM, NEIL2, NKX2-6, NKX3-1, NPM2, NUDT18, NUGGC, PBK, PCM1, PDGFRL, PDLIM2, PEBP4, PHYHIP, PIWIL2, PNMA2, PNOC, POLR3D, PPP2CB, PPP2R2A, PPP3CC, PSD3, PTK2B, PURG, R3HCC1, RBPMS, REEP4, RHOBTB2, SARAF, SCARA3, SCARA5, SFTPC, SGCZ, SH2D4A, SLC18A1, SLC25A37, SLC39A14, SLC7A2, SMIM18, SORBS3, STC1, STMN4, TEX15, TNFRSF10A, TNFRSF10B, TNFRSF10C, TNFRSF10D, TRIM35, TRMT9B, TUSC3, UBXN8, USP17L2, USP17L7, VPS37A, WRN, XPO7, ZDHHC2, ZNF395, ZNF705D

Column: 12920_2021_1143_MOESM7_ESM.xlsx-BLCA-Unnamed_27
Caption: only CDKN2A and CDKN2A-AS1 were found using the deleted genes (Fig. 2B; Additional file **7**)  Additional file 7: Table S4. GISTIC2.0 results of deleted genes in CDC, BLCA, KIRC and KIRP cohorts
Genes (196): ADGRB3, AFG1L, AK9, AKIRIN2, AMD1, ANKRD6, ARMC2, ASCC3, ASF1A, ATG5, B3GAT2, BACH2, BCKDHB, BEND3, C6orf163, CALHM4, CALHM5, CALHM6, CASP8AP2, CCN6, CCNC, CD109, CD164, CD24, CDC40, CDC50A, CDK19, CEP162, CEP57L1, CEP85L, CFAP206, CGA, CGAS, CNR1, COL10A1, COL12A1, COL19A1, COL9A1, COQ3, COX7A2, CYB5R4, DCBLD1, DDO, DDX43, DOP1A, DPPA5, DSE, EEF1A1, ELOVL4, EPHA7, EYS, FAM135A, FAM162B, FAM184A, FAM229B, FAXC, FBXL4, FHL5, FIG4, FILIP1, FOXO3, FRK, FUT9, FYN, GABRR1, GABRR2, GJA10, GJB7, GOPC, GPR6, GPR63, GPRC6A, GRIK2, GTF3C6, HACE1, HDAC2, HMGN3, HS3ST5, HTR1B, HTR1E, IBTK, IMPG1, IRAK1BP1, KCNQ5, KHDC1, KHDC1L, KHDC3L, KHDRBS2, KLHL32, KPNA5, LAMA4, LCA5, LGSN, LIN28B, LMBRD1, LYRM2, MAN1A1, MANEA, MAP3K7, MARCKS, MCHR2, MCM9, MDN1, ME1, MEI4, METTL24, MICAL1, MMS22L, MRAP2, MTO1, MTRES1, MYO6, NDUFAF4, NR2E1, NT5DC1, NT5E, NUS1, OGFRL1, OOEP, ORC3, OSTM1, PDSS2, PGM3, PHF3, PHIP, PLN, PM20D2, PNISR, PNRC1, POPDC1, POPDC3, POU3F2, PPIL6, PRDM1, PRDM13, PREP, PRIM2, PRSS35, PTP4A1, QRSL1, RARS2, REV3L, RFPL4B, RFX6, RIMS1, RIPPLY2, RNGTT, ROS1, RPF2, RRAGD, RSPH4A, RTN4IP1, RWDD1, RWDD2A, SCML4, SDHAF4, SEC63, SENP6, SESN1, SH3BGRL2, SIM1, SLC16A10, SLC17A5, SLC22A16, SLC35A1, SLC35F1, SLC60A2, SMAP1, SMIM8, SMPD2, SNAP91, SNX14, SNX3, SOBP, SPACA1, SRSF12, SYNCRIP, TBX18, TENT5A, TPBG, TRAF3IP2, TRAPPC3L, TSPYL1, TSPYL4, TSTD3P, TTK, TUBE1, UBE2J1, UBE3D, UFL1, USP45, VGLL2, WASF1, ZBTB24, ZNF292, ZUP1

Column: 12920_2021_1143_MOESM7_ESM.xlsx-BLCA-Unnamed_28
Caption: only CDKN2A and CDKN2A-AS1 were found using the deleted genes (Fig. 2B; Additional file **7**)  Additional file 7: Table S4. GISTIC2.0 results of deleted genes in CDC, BLCA, KIRC and KIRP cohorts
Genes (234): AASDHPPT, ABCG4, ACAT1, ACRV1, ADAMTS15, ADAMTS8, ALG9, ALKBH8, ANKK1, APLP2, APOA1, APOA4, APOA5, APOC3, ARCN1, ARHGAP20, ARHGAP32, ARHGEF12, ATM, ATP5MG, BACE1, BARX2, BCL9L, BCO2, BLID, BSX, BTG4, BUD13, C11orf52, C11orf65, C11orf71, C11orf87, C1QTNF5, C2CD2L, CADM1, CARD16, CARD18, CASP1, CASP12, CASP4, CASP5, CBL, CCDC15, CD3D, CD3E, CD3G, CDON, CENATAC, CEP164, CFAP68, CHEK1, CLDN25, CLMP, CRTAM, CRYAB, CUL5, CWF19L2, CXCR5, DCPS, DDX10, DDX25, DDX6, DIXDC1, DLAT, DPAGT1, DRC12, DRD2, DSCAML1, EI24, ELMOD1, ESAM, ETS1, EXPH5, FDX1, FDXACB1, FEZ1, FLI1, FOXR1, FOXRED1, FXYD2, FXYD6, FXYD6-FXYD2, FYRD1, GRAMD1B, GRIA4, GRIK4, GUCY1A2, H2AX, HEPACAM, HEPN1, HINFP, HMBS, HOATZ, HSPA8, HSPB2, HTR3A, HTR3B, HYLS1, HYOU1, IFT46, IL10RA, IL18, JAML, JHY, KBTBD3, KCNJ1, KCNJ5, KIRREL3, KMT2A, LAYN, MCAM, MPZL2, MPZL3, MSANTD2, MSANTD4, NCAM1, NECTIN1, NFRKB, NHERF4, NKAPD1, NLRX1, NNMT, NPAT, NRGN, NXPE1, NXPE2, NXPE4, OAF, OR10G4, OR10G7, OR10G8, OR10G9, OR10S1, OR4D5, OR6M1, OR6T1, OR6X1, OR8A1, OR8B12, OR8B2, OR8B3, OR8B4, OR8B8, OR8D1, OR8D2, OR8D4, OR8G1, OR8G5, PAFAH1B2, PANX3, PATE1, PATE2, PATE3, PATE4, PCSK7, PHLDB1, PIH1D2, PKNOX2, PLET1, POGLUT3, POU2AF1, POU2AF2, POU2AF3, POU2F3, PPP2R1B, PRDM10, PTS, PUS3, RAB39A, RBM7, RDX, REXO2, RNF214, RNF26, ROBO3, ROBO4, RPS25, RPUSD4, SC5D, SCN2B, SCN3B, SCN4B, SDHD, SIAE, SIDT2, SIK2, SIK3, SIRAL1, SLC35F2, SLC37A2, SLC37A4, SLN, SMIM35, SORL1, SPA17, SRPRA, ST14, ST3GAL4, STT3A, TAGLN, TBCEL, TECTA, TEX12, THY1, TIMM8B, TIRAP, TLCD5, TMEM218, TMEM225, TMEM25, TMEM45B, TMPRSS13, TMPRSS4, TMPRSS5, TP53AIP1, TRAPPC4, TREH, TRIM29, TTC12, TTC36, UBASH3B, UBE4A, UPK2, USP2, USP28, VPS11, VSIG2, VWA5A, ZBTB16, ZBTB44, ZC3H12C, ZNF202, ZPR1, ZW10

Column: 12920_2021_1143_MOESM7_ESM.xlsx-BLCA-Unnamed_32
Caption: only CDKN2A and CDKN2A-AS1 were found using the deleted genes (Fig. 2B; Additional file **7**)  Additional file 7: Table S4. GISTIC2.0 results of deleted genes in CDC, BLCA, KIRC and KIRP cohorts
Genes (70): ACAT2, AFDN, AGPAT4, ARID1B, C6orf118, C6orf120, CCR6, CEP43, CLDN20, CNKSR3, DACT2, DLL1, DYNLT1, DYNLT2, ERMARD, EZR, FAM120B, FNDC1, FRMD1, GPR31, GTF2H5, IGF2R, IPCEF1, KIF25, LPA, MAP3K4, MAS1, MPC1, MRPL18, NOX3, OPRM1, PACRG, PDCD2, PDE10A, PHF10, PLG, PNLDC1, PRKN, PRR18, PSMB1, QKI, RNASET2, RPS6KA2, RSPH3, SCAF8, SERAC1, SFT2D1, SLC22A1, SLC22A2, SLC22A3, SMOC2, SNX9, SOD2, SYNJ2, SYTL3, TAGAP, TBP, TBXT, TCP1, TFB1M, THBS2, TIAM2, TMEM181, TMEM242, TTLL2, TULP4, UNC93A, WDR27, WTAP, ZDHHC14

Column: 12920_2021_1143_MOESM7_ESM.xlsx-BLCA-Unnamed_33
Caption: only CDKN2A and CDKN2A-AS1 were found using the deleted genes (Fig. 2B; Additional file **7**)  Additional file 7: Table S4. GISTIC2.0 results of deleted genes in CDC, BLCA, KIRC and KIRP cohorts
Genes (11): ACAD8, B3GAT1, GLB1L2, GLB1L3, IGSF9B, JAM3, NCAPD3, OPCML, SPATA19, THYN1, VPS26B

Column: 12920_2021_1143_MOESM7_ESM.xlsx-BLCA-Unnamed_35
Caption: only CDKN2A and CDKN2A-AS1 were found using the deleted genes (Fig. 2B; Additional file **7**)  Additional file 7: Table S4. GISTIC2.0 results of deleted genes in CDC, BLCA, KIRC and KIRP cohorts
Genes (257): ABCC2, ABLIM1, ABRAXAS2, ACADSB, ACSL5, ACTR1A, ADAM12, ADAM8, ADD3, ADGRA1, ADRA2A, ADRB1, AFAP1L2, ANKRD2, ARHGAP19, ARL3, ARMH3, ARMS2, AS3MT, ATE1, ATP5MK, ATRNL1, AVPI1, BAG3, BBIP1, BCCIP, BLOC1S2, BNIP3, BORCS7, BTBD16, BTRC, BUB3, C10orf120, C10orf143, C10orf62, C10orf88, C10orf90, C10orf95, CACUL1, CALHM1, CALHM2, CALHM3, CALY, CASP7, CCDC172, CCDC186, CFAP43, CFAP46, CFAP58, CHST15, CHUK, CLRN3, CNNM1, CNNM2, COL17A1, COX15, CPN1, CPXM2, CRTAC1, CTBP2, CUEDC2, CUTC, CUZD1, CWF19L1, CYP17A1, CYP2E1, DCLRE1A, DENND10, DHX32, DMBT1, DNMBP, DOCK1, DPCD, DPYSL4, DUSP5, DUX4, EBF3, ECHS1, EDRF1, EEF1AKMT2, EIF3A, ELOVL3, EMX2, ENO4, ENTPD7, ERLIN1, EXOSC1, FAM204A, FAM24A, FAM24B, FAM53B, FANK1, FBXL15, FBXW4, FGF8, FGFR2, FHIP2A, FOXI2, FRAT1, FRAT2, FRG2B, FUOM, GBF1, GFRA1, GLRX3, GOLGA7B, GOT1, GPAM, GPR26, GRK5, GSTO1, GSTO2, HABP2, HIF1AN, HMX2, HMX3, HOGA1, HPS1, HPS6, HPSE2, HSPA12A, HTRA1, IKZF5, INA, INPP5A, INPP5F, INSYN2A, ITPRIP, JAKMIP3, KAZALD1, KCNIP2, KCNK18, KNDC1, LBX1, LDB1, LHPP, LOXL4, LRRC27, LZTS2, MARVELD1, MCMBP, MGMT, MKI67, MMP21, MMS19, MORN4, MRPL43, MTG1, MXI1, NANOS1, NDUFB8, NEURL1, NFKB2, NHLRC2, NKX1-2, NKX2-3, NKX6-2, NOLC1, NPM3, NPS, NRAP, NSMCE4A, NT5C2, OAT, OGA, PAOX, PAX2, PCGF6, PDCD11, PDCD4, PDZD7, PDZD8, PGAM1, PI4K2A, PITX3, PKD2L1, PLEKHA1, PLEKHS1, PLPP4, PNLIP, PNLIPRP1, PNLIPRP2, PNLIPRP3, POLL, PPP2R2D, PPRC1, PRAP1, PRDX3, PRLHR, PSD, PSTK, PTPRE, PWWP2B, PYROXD2, R3HCC1L, RAB11FIP2, RBM20, RGS10, RPEL1, RPL21, RRP12, SCART1, SCD, SEC23IP, SEC31B, SEMA4G, SFR1, SFRP5, SFXN2, SFXN3, SFXN4, SH3PXD2A, SHOC2, SHTN1, SLC18A2, SLC25A28, SLC68A1, SLF2, SLK, SMC3, SMNDC1, SORCS1, SORCS3, SPMIP5, SPRN, STK32C, STN1, SUFU, SYCE1, TACC2, TAF5, TCERG1L, TCF7L2, TDRD1, TECTB, TEX36, TIAL1, TLX1, TRIM8, TRUB1, TUBGCP2, UBTD1, UROS, UTF1, VAX1, VENTX, VTI1A, VWA2, WBP1L, WDR11, WNT8B, XPNPEP1, ZDHHC16, ZDHHC6, ZFYVE27, ZNF511, ZRANB1

Column: 12920_2021_1143_MOESM7_ESM.xlsx-BLCA-Unnamed_37
Caption: only CDKN2A and CDKN2A-AS1 were found using the deleted genes (Fig. 2B; Additional file **7**)  Additional file 7: Table S4. GISTIC2.0 results of deleted genes in CDC, BLCA, KIRC and KIRP cohorts
Genes (17): ARL8A, CSRP1, ELF3, GPR37L1, IPO9, LGR6, LMOD1, NAV1, PHLDA3, PPP1R12B, PTPN7, RNPEP, SHISA4, SYT2, TIMM17A, TNNI1, UBE2T

Column: 12920_2021_1143_MOESM7_ESM.xlsx-BLCA-Unnamed_39
Caption: only CDKN2A and CDKN2A-AS1 were found using the deleted genes (Fig. 2B; Additional file **7**)  Additional file 7: Table S4. GISTIC2.0 results of deleted genes in CDC, BLCA, KIRC and KIRP cohorts
Genes (167): ADAM19, ADAMTS2, ADRA1B, ARL10, ATP10B, ATP6V0E1, B4GALT7, BNIP1, BOD1, BTNL3, BTNL8, BTNL9, C1QTNF2, C5orf47, C5orf52, C5orf58, CANX, CBY3, CCNG1, CCNJL, CDHR2, CLINT1, CLK4, CLTB, CNOT6, COL23A1, CPEB4, CPLX2, CREBRF, CYFIP2, DBN1, DDX41, DOCK2, DOK3, DRD1, DUSP1, EBF1, EFCAB9, EIF4E1B, ERGIC1, F12, FABP6, FAF2, FAM153A, FAM193B, FBLL1, FBXW11, FGF18, FGFR4, FLT4, FNDC9, FOXI1, GABRA1, GABRA6, GABRB2, GABRG2, GABRP, GARIN3, GFPT2, GMCL2, GPRIN1, GRK6, GRM6, HAVCR1, HAVCR2, HIGD2A, HK3, HMMR, HNRNPAB, HNRNPH1, HRH2, IL12B, INSYN2B, ITK, KCNIP1, KCNMB1, KIAA1191, LCP2, LMAN2, LSM11, LTC4S, MAML1, MAPK9, MAT2B, MED7, MGAT1, MGAT4B, MRNIP, MSX2, MXD3, N4BP3, NEURL1B, NHP2, NIPAL4, NKX2-5, NOP16, NPM1, NSD1, NSG2, NUDCD2, OR2V1, OR2V2, OR2Y1, OR4F16, OR4F29, PANK3, PDLIM7, PFN3, PHYKPL, PPP1R2B, PRELID1, PROP1, PRR7, PTTG1, PWWP2A, RAB24, RACK1, RANBP17, RARS1, RASGEF1C, RGS14, RMND5B, RNF130, RNF145, RNF44, RPL26L1, RUFY1, SCGB3A1, SFXN1, SH3PXD2B, SIMC1, SLC34A1, SLIT3, SLU7, SMIM23, SNCB, SOX30, SPDL1, SQSTM1, STC2, STK10, TBC1D9B, TENM2, THG1L, THOC3, TIMD4, TLX3, TMED9, TRIM41, TRIM52, TRIM7, TSPAN17, TTC1, UBLCP1, UBTD2, UIMC1, UNC5A, WWC1, ZBED8, ZFP2, ZFP62, ZNF346, ZNF354A, ZNF354B, ZNF354C, ZNF454, ZNF879

Column: 12920_2021_1143_MOESM7_ESM.xlsx-BLCA-Unnamed_40
Caption: only CDKN2A and CDKN2A-AS1 were found using the deleted genes (Fig. 2B; Additional file **7**)  Additional file 7: Table S4. GISTIC2.0 results of deleted genes in CDC, BLCA, KIRC and KIRP cohorts
Genes (43): APOLD1, BCL2L14, BORCS5, CDKN1B, CREBL2, DDX47, DUSP16, EMP1, ETV6, FAM234B, GPR19, GPRC5A, GPRC5D, GSG1, HEBP1, LRP6, MAGOHB, MANSC1, PRB1, PRB2, PRB3, PRB4, PRH1, PRH1-TAS2R14, PRH2, PRR4, SMIM10L1, STYK1, TAS2R10, TAS2R13, TAS2R14, TAS2R19, TAS2R20, TAS2R30, TAS2R31, TAS2R42, TAS2R43, TAS2R46, TAS2R50, TAS2R7, TAS2R8, TAS2R9, YBX3

Column: 12920_2021_1143_MOESM7_ESM.xlsx-BLCA-Unnamed_41
Caption: only CDKN2A and CDKN2A-AS1 were found using the deleted genes (Fig. 2B; Additional file **7**)  Additional file 7: Table S4. GISTIC2.0 results of deleted genes in CDC, BLCA, KIRC and KIRP cohorts
Genes (25): ANHX, ANKLE2, CHFR, DDX51, EP400, FBRSL1, GALNT9, GOLGA3, LRCOL1, MMP17, NOC4L, P2RX2, PGAM5, POLE, PUS1, PXMP2, SFSWAP, ULK1, ZNF10, ZNF140, ZNF26, ZNF268, ZNF605, ZNF84, ZNF891
